Paper: PMC5725824
Source: Rummagene, which extracts columns of genes from supplementary tables. Genes are given as human symbols even where the study used another organism, and not in the table's order.

Column: 41232_2017_Article_49.nxml--Gene
Caption: using the QIAamp RNA Blood Mini Kit (Qiagen) and subjected to reverse transcription. The **1**  List of primer sets and universal probes for quantitative real-time PCRAng-1Flt3LGAPDHIL-6Jag-1LIFSCFFABP4Runx2
Genes (5): FABP4 GAPDH IL6 KITLG LIF
